Paper: PMC7881617
Source: Rummagene, which extracts columns of genes from supplementary tables. Genes are given as human symbols even where the study used another organism, and not in the table's order.

Column: 12967_2021_2733_MOESM1_ESM.xlsx-Table_S2-Unnamed_1
Caption: We studied **1**  Additional file 1. Additional tables
Genes (32): ASXL1, BCOR, BCORL1, CBL, CEBPA, CSF3R, DNMT3A, EGFR, ETV6, EZH2, GATA2, IDH1, IDH2, JAK2, KDM6A, KIT, KRAS, NOTCH2, NPM1, NRAS, PHF6, PTPN11, RAD21, RUNX1, SETD2, SH2B3, SMC1A, SMC3, STAG2, TET2, TP53, WT1

Column: 12967_2021_2733_MOESM1_ESM.xlsx-Sheet3-Additional_file_1_Table_S3_The_significantly_different_genes_between_the_ARHGAP9_low_group_and_ARHGAP9_high_group
Caption: We studied **1**  Additional file 1. Additional tables
Genes (1897): AAK1, ABCA7, ABCB1, ABCB10, ABCC1, ABCD1, ABCG1, ABHD17A, ABHD8, ABI3, ABLIM1, ABO, ABTB1, ACACB, ACAP1, ACAP3, ACAT1, ACBD4, ACOT9, ACSM1, ACSM3, ACSS1, ACTL10, ACTN2, ACTR3C, ACY1, ACY3, ADAM15, ADAM28, ADAM8, ADAR, ADCY1, ADCY3, ADCY7, ADCY9, ADGRG1, ADGRG5, ADHFE1, AFF2, AGAP2, AGAP9, AGER, AGRN, AIG1, AK1, AK4, AK6, AKAP8L, AKNA, AKR1C3, ALDH7A1, ALG1L2, ALG5, AMPD2, AMPD3, AMT, AMY2B, ANAPC2, ANGPTL6, ANKHD1-EIF4EBP3, ANKMY1, ANKRD18B, ANKRD26, ANLN, ANO9, ANP32E, ANXA8, AP1G2, AP1S3, AP3S1, APBA3, APBB3, APOBEC3A, APOBEC3D, APOBEC3F, APOBEC3G, APOBR, APOL1, APOL2, APOL3, APOO, AQP4, ARAP1, ARF4, ARFGEF1, ARHGAP11A, ARHGAP27, ARHGAP30, ARHGAP4, ARHGAP45, ARHGAP9, ARHGEF1, ARHGEF39, ARL13B, ARL4AP5, ARL4D, ARL6IP1, ARL6IP6, ARPC4-TTLL3, ARRB1, ARRB2, ARRDC1, ARRDC2, ART1, ASPHD1, ASPM, ASPNAT, ASS1, ASTN1, ATAD2, ATG16L2, ATG2A, ATL3, ATOSB, ATP10D, ATP12A, ATP13A2, ATP23, ATP2A3, ATP4B, ATP5MGL, ATP5MK, ATP5PD, ATP6V1C2, ATP8A1, ATP8A2, ATP8B2, AURKA, AUTS2, AVEN, AXDND1, AXIN1, AXL, AZI2, AZIN2, AZU1, B3GLCT, B3GNT8, B4GALT2, B4GAT1, BAALC, BANP, BAZ1A, BCAS2, BCKDK, BCL2A1, BCL3, BCL6, BCL9L, BCR, BEND6, BEST2, BICRA, BIK, BIN1, BIN2, BIRC5, BLID, BLM, BMP8A, BNIP1, BOLA3, BRAT1, BRCA1, BRCA2, BRF1, BRI3BP, BRINP2, BRIP1, BRIX1, BTBD2, BTN3A1, BTN3A3, BUB1, BUB1B, BUD31, BZW1, C10orf105, C10orf95, C11orf21, C11orf68, C11orf96, C15orf62, C17orf58, C1QL4, C1QTNF4, C1QTNF6, C1orf53, C20orf144, C20orf203, C2CD2L, C2orf69, C4orf46, C9orf40, CAAP1, CABIN1, CACTIN, CALCOCO1, CALHM2, CALR, CALU, CAMTA1, CAMTA2, CANX, CAPN10, CAPN15, CAPS, CARD14, CARD19, CARMIL2, CASKIN1, CASP10, CASS4, CBFA2T3, CBLN3, CBX1, CBX3, CBX7, CCDC102A, CCDC150, CCDC154, CCDC159, CCDC188, CCDC200, CCDC25, CCDC34, CCDC59, CCDC87, CCDC88B, CCDC88C, CCDC9B, CCM2, CCNA2, CCNB1, CCNB2, CCNF, CCNI2, CCP110, CCS, CCT2, CCT6B, CD244, CD27, CD300A, CD300LF, CD34, CD37, CD7, CD74, CD79B, CD82, CD84, CDC25A, CDC25C, CDC42EP4, CDC42SE1, CDC50A, CDC6, CDC7, CDCA2, CDCA3, CDCA5, CDCA8, CDH24, CDHR2, CDK1, CDK5R1, CDKN3, CDON, CEACAM21, CEBPE, CENPA, CENPE, CENPF, CENPH, CENPI, CENPK, CENPL, CENPN, CENPQ, CENPS, CENPT, CENPU, CENPW, CEP128, CEP131, CEP152, CEP55, CEP68, CEP76, CEP78, CERCAM, CERS1, CETN2, CETN3, CFAP251, CFAP36, CFAP61, CGAS, CHAC2, CHAD, CHAT, CHD3, CHD7, CHEK1, CHKB, CHRM5, CHRNA6, CHRNB1, CHST7, CIC, CIITA, CILP2, CIRBP, CIT, CITED2, CKAP2, CKAP2L, CKLF, CKLF-CMTM1, CKS2, CLCN6, CLCN7, CLDN12, CLDN24, CLDND2, CLEC11A, CLK2, CLN3, CLSPN, CLSTN1, CLTCL1, CMPK2, CMTM1, CMTM2, CMTM4, CMTR1, CNBD2, CNIH1, CNST, COA6, COCH, COL24A1, COL27A1, COLGALT2, COMP, COPRS, COPS2, COQ3, COQ8B, CORO1A, CORO7, COX6C, COX7A2, COX7A2L, COXFA4L2, CPA3, CPD, CRB2, CRLS1, CRTC2, CRYGD, CSAD, CSF2RB, CSK, CSNK1G2, CSPG5, CSPP1, CST7, CTC1, CTDSP2, CTH, CTNNAL1, CTSD, CTSG, CWC25, CWF19L2, CXXC5, CYB561, CYB5R3, CYBA, CYBC1, CYCS, CYFIP2, CYP20A1, CYP27B1, CYP2C8, CYP2E1, CYTH1, CYTH4, CYTIP, D2HGDH, DAPK1, DARS1, DBF4, DCBLD2, DCLK2, DDIAS, DDX17, DDX21, DEF6, DEF8, DENND10, DENND1C, DENND2B, DENND2D, DENND4B, DENND5A, DENND6B, DEPDC1, DEPDC1B, DEPDC4, DEPP1, DEXI, DFFB, DGKA, DGKG, DGLUCY, DHFR, DHRS11, DHX34, DHX58, DIAPH3, DIP2A, DIPK1B, DIXDC1, DLGAP5, DLX4, DNAAF2, DNAH1, DNAJB11, DNAJB2, DNAJC25, DNAJC3, DNAJC7, DNAL1, DNASE1, DNASE1L1, DNHD1, DNM1, DOC2B, DOK3, DONSON, DPEP2, DPH1, DPH3, DPY19L1, DRC8, DSCC1, DSTN, DTD2, DTL, DTNA, DUSP22, DUT, DVL1, DYNC2LI1, DYTN, DZIP3, E2F4, E2F7, E2F8, EBF3, ECM2, ECT2, ECT2L, EDC4, EEF1E1, EEIG1, EFCAB10, EFEMP2, EFHD2, EGFL7, EHBP1L1, EHD1, EHD3, EHHADH, EHMT1, EIF2S2, EIF3A, EIF3CL, EIF3J, EIF4E, EIF5B, ELANE, ELAVL3, ELF2, ELF4, ELF5, ELK3, ELL3, ELMO3, ELN, ELOC, EME1, EME2, EML3, ENG, ENGASE, EPCIP, ERGIC2, ERH, ERICH2, ERLIN1, ERMN, ESCO2, ESF1, ETF1, ETV5, EVL, EXO1, EZH1, F12, F2, F3, F8, FAAH2, FAAP24, FAIM, FAM110A, FAM114A1, FAM133B, FAM168A, FAM219A, FAM219B, FAM3A, FAM53B, FAM78A, FAM89B, FANCD2OS, FANCI, FBLN1, FBXL15, FBXO43, FBXO5, FBXW4, FCHO1, FCHSD1, FCN1, FDX1, FEM1A, FERMT3, FES, FGD3, FGD6, FGF13, FGR, FHIP2B, FHIT, FHL3, FHOD1, FIMP1, FLCN, FLII, FLNA, FLOT1, FLYWCH1, FMNL1, FNDC3B, FOXN1, FOXN3, FOXP3, FRMD5, FRMD8, FRS3, FSD1L, FSIP1, FTH1, FZD6, G6PD, GAB3, GABRE, GAL3ST2, GALNT1, GALNT4, GALNT8, GAR1, GAREM1, GARIN2, GASK1A, GBA2, GBP2, GBP3, GCGR, GCHFR, GDI1, GDPD3, GEN1, GFAP, GFI1, GFPT1, GFRA3, GGA1, GGCT, GGH, GGT6, GHRH, GIMAP5, GIMAP6, GINM1, GINS1, GINS4, GJC1, GJC2, GKAP1, GLI1, GLMN, GLO1, GLT8D1, GMCL1, GMIP, GMNN, GNB1L, GNG10, GNG5B, GNG7, GOLGA6A, GOLM1, GON7, GPA33, GPD1L, GPR132, GPR143, GPR153, GPR35, GPR85, GPR88, GPSM3, GPT2, GPX1, GRAMD1A, GRAMD4, GRAP, GRB10, GRINA, GRK2, GRK3, GRK6, GRTP1, GSDMD, GSE1, GSG1, GSTK1, GTPBP2, GTPBP6, GTSE1, GUCY1A1, GUK1, GVQW3, GYG2, H2AZ1, H2AZ2, H2BC12, H2BC18, H2BC21, H3-4, H4C12, H4C16, HAUS1, HAUS3, HAUS6, HAVCR1, HAVCR2, HCK, HCLS1, HCST, HDAC10, HDAC11, HDAC7, HECTD3, HELZ2, HEMGN, HES3, HEXD, HEXIM2, HGF, HGS, HIGD1B, HJURP, HLA-DMA, HLA-DPA1, HLA-DPB1, HLA-E, HLA-F, HLX, HMGB2, HMGB3, HMGN5, HMMR, HORMAD2, HPCAL1, HPF1, HPGDS, HPRT1, HPS1, HROB, HS3ST6, HSD17B11, HSD17B12, HSD17B6, HSP90AA1, HSP90B1, HSPA13, HSPA4L, HSPD1, HSPE1, HYLS1, HYOU1, ICA1L, ICAM3, IDS, IER3, IER3IP1, IFFO1, IFI16, IFI44, IFIH1, IFIT1, IFIT2, IFIT3, IFITM1, IFITM2, IFITM3, IFT22, IFT52, IFT56, IFT81, IGDCC4, IGFBP2, IKBIP, IKBKG, IKZF2, IL12RB1, IL15, IL15RA, IL16, IL17RE, IL18BP, IL1B, IL27RA, ILK, IMPACT, INCA1, ING2, INO80E, INPP4B, INPP5K, INPPL1, INSR, INTS1, INTS3, IQCK, IQSEC1, IRF1, IRF3, IRF5, IRF9, IRX3, IRX5, ISG15, ITGAL, ITGAX, ITGB1BP1, ITGB1BP2, ITGB2, ITGB6, ITGB7, ITPKB, IZUMO4, JADE1, JAK3, JAKMIP2, JAML, JUNB, JUP, KBTBD11, KCNAB2, KCNG4, KCNH3, KCNJ11, KCNJ14, KCNMB1, KCNQ1, KCTD3, KDELR2, KDELR3, KDM6B, KDSR, KIAA0040, KIAA0513, KIF11, KIF14, KIF15, KIF20A, KIF20B, KIF21B, KIF23, KIF24, KIF2C, KIF4A, KIF9, KIRREL3, KLF13, KLF15, KLHL25, KLHL31, KLHL33, KLHL38, KLHL6, KLHL8, KNL1, KPNA2, KRABD3, KRT17, KRTAP16-1, KSR1, LAG3, LAMB3, LAMTOR1, LARP1B, LARP7, LAT2, LBR, LCAT, LCK, LCORL, LDB1, LDLRAD2, LDLRAP1, LENG8, LETM2, LFNG, LGALS12, LGALS3BP, LGALS9, LGR4, LHFPL5, LHFPL6, LILRB2, LIM2, LIMD2, LIMK1, LIMK2, LIN7A, LIN9, LKAAEAR1, LMAN1, LMBR1L, LMF2, LMNB1, LMO2, LMO3, LMOD2, LMTK1, LNX1, LONRF3, LOXL4, LPAR2, LPIN1, LPO, LPXN, LRCH4, LRFN1, LRP10, LRP11, LRR1, LRRC19, LRRC25, LRRC27, LRRC58, LRRC59, LRRC61, LRRC71, LRRC74B, LRRC75A, LRRCC1, LRRN4CL, LRTM2, LSM12, LSM3, LSM5, LSP1, LSR, LST1, LTB, LTB4R, LTB4R2, LTK, LTO1, LTV1, LY6E, LYAR, LYN, LYPLA2, LYST, LZTR1, LZTS2, MAB21L3, MAD2L1, MADD, MAFK, MAGOHB, MAK16, MAML2, MANF, MAP1B, MAP1S, MAP2K3, MAP3K1, MAP3K11, MAP3K14, MAP3K3, MAP3K8, MAP4K1, MAP4K2, MAP4K4, MAP6D1, MAP7D1, MAPK3, MAPK8IP3, MAPRE2, MARVELD2, MAS1, MAST3, MATCAP2, MBD6, MBOAT1, MBOAT7, MCM10, MCOLN1, MED12L, MED15, MED22, MED30, MEF2B, MEIOC, MELK, MEMO1, METAP2, METTL2A, MFNG, MFSD12, MFSD6, MGARP, MGRN1, MGST1, MIA2, MICAL1, MICU3, MIER1, MINDY1, MINK1, MIS18A, MISFA, MISO1, MISP, MKI67, MKNK2, MLLT6, MMP14, MMP2, MMS22L, MNAT1, MND1, MNMIP1, MNS1, MOB2, MOB3A, MORF4L2, MORN2, MORN3, MOV10, MPC1, MPHOSPH6, MPL, MPO, MPP1, MPP2, MRAS, MRC2, MRGPRF, MRM1, MRPL1, MRPL13, MRPL33, MRPL47, MRPL51, MRPS33, MRPS35, MRTFA, MS4A3, MSL3, MST1, MT-ATP8, MT-ND5, MT-ND6, MT1E, MT1F, MT1X, MTA3, MTARC2, MTBP, MTCH1, MTCL1, MTDH, MTFR2, MTHFD2, MTHFR, MTRES1, MTUS2, MUTYH, MVB12B, MVD, MVP, MXRA7, MYB, MYD88, MYDGF, MYL5, MYO15B, MYO18B, MYO1C, MYO1F, MYO1G, MYO9B, MYOM3, MZT1, N4BP2L1, NAA10, NAA15, NACA2, NADK, NAGK, NANOG, NANOS1, NATD1, NAXD, NBEAL2, NBPF10, NBPF26, NCAPG, NCAPG2, NCAPH, NCDN, NCF4, NCOA4, NCOR2, NCR3, NCR3LG1, NDC1, NDC80, NDFIP2, NDST3, NDUFA5, NDUFAB1, NDUFAF4, NDUFB3, NDUFB5, NDUFB6, NDUFB9, NDUFC1, NDUFC2, NDUFS4, NDUFS5, NDUFS8, NECAB3, NEIL3, NEK2, NEK6, NEK8, NEURL2, NFATC1, NFKB2, NFKBIE, NFYB, NHERF1, NINJ1, NIT1, NKIRAS1, NKX3-1, NLRP1, NMB, NOCT, NOL4L, NOP58, NOSTRIN, NOTCH1, NOVA2, NOXA1, NPB, NPEPL1, NPM1, NPRL2, NR2E3, NR6A1, NRIP3, NSRP1, NT5DC2, NTNG2, NUAK2, NUCB2, NUCKS1, NUDT10, NUDT19, NUDT7, NUF2, NUP210, NUP54, NUSAP1, OAS1, OAS2, OAS3, ODAD4, OGDHL, OGFR, OGN, OIP5, OLA1, OPN1SW, OPRL1, OR1K1, OR1L6, OR2T33, OR2T8, OR2W3, OR52N1, OR52N2, OR52N4, OR52P1, OR6V1, OSBPL7, OSTC, OTUB2, OTUD5, OVGP1, OXLD1, P2RX1, P2RY2, P4HA2, P4HB, PACS1, PACS2, PACSIN3, PAFAH1B2, PAK1IP1, PAOX, PAPLN, PAQR7, PARD6G, PARL, PARP10, PARP12, PARP14, PARP9, PARPBP, PARVB, PARVG, PATL2, PBK, PBXIP1, PC, PCBP3, PCDHAC2, PCED1A, PCGF6, PCLAF, PCNX2, PCNX3, PCP4L1, PCYOX1, PDE4DIP, PDE6A, PDE6B, PDGFA, PDIA3, PDIA4, PDIA5, PDIA6, PDLIM2, PDLIM7, PDPR, PDZRN3, PECAM1, PEX11G, PEX16, PEX5L, PFKL, PGAP6, PGBD5, PGCKA1, PGM1, PGM3, PGS1, PHC1, PHF13, PHF14, PHGR1, PHLDA3, PHYH, PI4K2B, PIGK, PIGU, PIGX, PIK3CB, PIK3CD, PIK3IP1, PIK3R5, PIK3R6, PIP5K1C, PISD, PITPNM1, PKD2L2, PKN1, PKP4, PLAAT3, PLAAT4, PLAAT5, PLCB2, PLCH2, PLCXD1, PLEKHM2, PLEKHO1, PLK4, PLPPR3, PLXNB1, PLXNB2, PLXND1, PMP22, PNCK, PNKD, PNO1, PNPLA6, POC1A, POC1B-GALNT4, POGLUT3, POLD4, POLR2M, POLRMT, POMP, PPARG, PPCDC, PPEF2, PPIAL4C, PPIB, PPM1F, PPM1M, PPP1R12C, PPP1R18, PPP1R3E, PPP1R3F, PPP1R3G, PPP2R5B, PPP6R2, PRAM1, PRC1, PRDM12, PRDM16, PRDX3, PREX1, PRICKLE3, PRICKLE4, PRIM2, PRKAB2, PRKAR2A, PRKD2, PRKRA, PRMT2IP, PROM1, PRPH2, PRPS2, PRR11, PRR12, PRR5, PRR5L, PRRG1, PRRT4, PRSS12, PRSS36, PSD4, PSMA2, PSMB10, PSMB9, PSMD12, PTGER2, PTGER4, PTGES3, PTGFRN, PTGR1, PTK2B, PTP4A3, PTPN6, PTPRC, PTPRG, PTPRU, PTTG1, PTTG1IP, PURG, PWWP2B, PXK, PXN, PYCR2, QPCTL, R3HDM4, RAB13, RAB23, RAB24, RAB32, RAB33B, RAB37, RAB42, RAB44, RAB5B, RAC2, RACGAP1, RAD21, RAD51, RAD51AP1, RAD51C, RAD54B, RAD54L, RAET1G, RAI1, RALGDS, RALGPS2, RAP1GAP2, RAPGEF1, RAPGEF3, RAPGEFL1, RARG, RASA3, RASAL2, RASAL3, RASGRF1, RASGRP2, RASGRP4, RASL12, RASSF5, RBCK1, RBIS, RBL1, RBM14-RBM4, RBM27, RBM4, RBP5, RBPMS, RCN1, RCN2, RCSD1, RD3L, RDH10, RDH16, REEP6, REL, RELT, RENBP, REP15, REPS2, RERE, RFC3, RFLNA, RFLNB, RFX8, RGCC, RGL2, RGN, RGS12, RGS14, RGS19, RGS2, RGS9BP, RHBDF1, RHBDF2, RHEB, RHOF, RHOG, RHOT2, RIDA, RILP, RIN3, RIPK3, RIPOR1, RIPOR2, RLIG1, RMND1, RNASE2, RNASE3, RNASEH2B, RND2, RNF122, RNF126, RNF138, RNF166, RNF183, RNF19B, RNF213, RNF215, RNF227, RNF31, RNF44, RNPC3, RNPEPL1, ROBO3, ROBO4, ROPN1L, RORC, RPA3, RPA4, RPF2, RPGR, RPL22, RPL39, RPL7, RPS27L, RRAGB, RRM2, RSAD2, RSL24D1, RSRC2, RSRP1, RTP4, RUBCN, RUMY1, RUMY2, RUMY3, RUMY4, RWDD1, RWDD2A, RXFP2, S100Z, SACK1G, SAMD10, SAMD11, SAMD15, SAMD9L, SARNP, SASH3, SASS6, SAXO4, SBF1, SBNO2, SCAMP2, SCARF1, SCML4, SCRN1, SCRN2, SCYL1, SDHAF3, SDHD, SDR39U1, SDR42E2, SEC14L1, SEC24D, SEC31B, SEC61B, SEC61G, SEC62, SEH1L, SELENOI, SELENOO, SELPLG, SEMA3G, SEMA4D, SEPTIN1, SEPTIN6, SEPTIN8, SEPTIN9, SERBP1, SERPINB10, SERPINB6, SERPINE1, SERPING1, SETD9, SFI1, SGCA, SGO1, SGO2, SGSH, SGSM2, SGSM3, SH2D3A, SH2D3C, SH3BGRL3, SH3BP1, SH3BP2, SH3D19, SH3GLB2, SH3TC1, SHANK3, SHCBP1, SHFL, SHH, SHISA5, SHKBP1, SHLD3, SIAH1, SIDT1, SIGIRR, SIGLEC10, SIMC1, SIN3B, SIPA1, SIRT1, SKA1, SKA2, SKA3, SLAMF9, SLC10A3, SLC12A4, SLC12A6, SLC12A7, SLC16A1, SLC16A3, SLC16A5, SLC17A7, SLC17A9, SLC1A4, SLC24A3, SLC25A10, SLC25A22, SLC25A23, SLC25A28, SLC25A33, SLC25A45, SLC26A1, SLC26A11, SLC26A2, SLC28A3, SLC29A4, SLC2A6, SLC30A3, SLC35E2B, SLC35F2, SLC36A4, SLC37A1, SLC39A11, SLC39A8, SLC3A1, SLC48A1, SLC4A8, SLC50A1, SLC51B, SLC52A3, SLC5A10, SLC66A2, SLC6A16, SLC6A6, SLC7A6, SLC9A7, SLPI, SLX9, SMARCA1, SMC2, SMC4, SMC5, SMIM10, SMIM11, SMIM19, SMIM20, SMIM30, SMN1, SMPD2, SMS, SMTNL1, SMYD1, SNAPC1, SNRPB2, SNRPD1, SNRPE, SNRPF, SNRPG, SOX13, SP110, SPA17, SPACA3, SPAG16, SPAG5, SPATA18, SPATA31G1, SPATA7, SPATC1, SPC24, SPC25, SPCS1, SPCS2, SPDL1, SPEF1, SPI1, SPIN4, SPINK4, SPMIP3, SPPL2C, SPRY2, SPTSSA, SPTY2D1, SRC, SREBF1, SREK1, SREK1IP1, SRGN, SRP19, SRPRB, SSBP4, SSMEM1, SSR1, SSR3, SSTR2, SSX2IP, ST3GAL6, ST6GAL1, ST6GALNAC6, STAC2, STAR, STARD10, STAT2, STAT5A, STAT6, STIL, STIM1, STK10, STK11, STK40, STMN1, STN1, STPG1, STRN3, STT3A, STX10, STX16, STX3, STX4, STXBP1, SUB1, SUFU, SUMO2, SUN2, SURF4, SUSD3, SUSD6, SUZ12, SV2A, SWAP70, SYCE2, SYNE1, SYNGAP1, SYT11, SYTL1, TAF13, TAF1B, TAF1C, TAF1L, TAFA5, TANGO2, TAP1, TAP2, TAPBPL, TARM1, TASP1, TBC1D10A, TBC1D10C, TBC1D17, TBCA, TBKBP1, TBX1, TBX19, TBX20, TBXA2R, TCEA2, TCEAL3, TCFL5, TCIRG1, TCP11L1, TCP11L2, TCTA, TDRD9, TEAD4, TECPR1, TEKT2, TEKTIP1, TELO2, TEP1, TEPSIN, TESPA1, TFB2M, TFE3, TFEB, TFF2, TGFA, TGFB1, TGM4, TGM6, THAP1, THEMIS2, THUMPD1, TICAM1, TIMM17A, TIMM23, TIPE3, TIPIN, TLCD3B, TLE1, TLE3, TLN1, TMC4, TMC6, TMC8, TMED2, TMED7, TMEM106A, TMEM126A, TMEM129, TMEM140, TMEM175, TMEM229B, TMEM259, TMEM268, TMEM52, TMEM63A, TMEM68, TMEM87A, TMEM91, TMOD2, TMPPE, TMX4, TNFAIP2, TNFRSF11B, TNFRSF14, TNFRSF8, TNIP1, TNK2, TNNI2, TNNT3, TOMM40L, TOP2A, TOR4A, TPRKB, TPX2, TRABD, TRADD, TRAF1, TRAF3IP3, TRAF5, TRAM1, TRAPPC12, TREH, TRERF1, TRIAP1, TRIM21, TRIM22, TRIM36, TRIM8, TRMT1, TRMT10C, TRMT2A, TSC2, TSPAN32, TSPAN4, TTC14, TTC22, TTC9, TTK, TTLL3, TTYH2, TTYH3, TUBA1C, TUBB3, TUBB6, TUBGCP2, TUBGCP6, TWF2, TWIST1, TXN, TXNDC9, TYK2, TYMS, UAP1, UBA7, UBE2L6, UBE2N, UBE2Q2, UBE2S, UBE2T, UBE2V2, UBE2W, UBQLNL, UBXN11, UBXN8, UCKL1, UCP2, UGDH, UGP2, UGT3A2, ULBP1, ULK2, ULK3, UNC119, UNC13D, UNKL, UPF3B, UQCRFS1, UQCRH, USF1, USF2, USH1C, USP1, USP16, USP2, USP31, UTP18, VAT1, VAV1, VBP1, VCF2, VCL, VDAC3, VEPH1, VIPR1, VMAC, VPS37B, VRK1, VSIR, VWA3A, VXN, WAS, WBP1, WBP2, WDR12, WDR45, WDR76, WDR81, WDR88, WDR91, WNT3, WRAP73, WRNIP1, WT1, WWC2, XIRP2, XPOT, YBX3, YEATS4, YIPF5, YJU2B, YPEL3, YWHAB, ZAP70, ZAR1, ZBP1, ZBTB10, ZBTB26, ZBTB34, ZBTB45, ZBTB46, ZBTB7C, ZC2HC1C, ZCCHC10, ZCCHC14, ZCRB1, ZDHHC14, ZDHHC18, ZDHHC7, ZER1, ZFPM1, ZFYVE19, ZGLP1, ZGPAT, ZMIZ1, ZNF20, ZNF213, ZNF22, ZNF23, ZNF256, ZNF277, ZNF367, ZNF385A, ZNF418, ZNF467, ZNF473, ZNF488, ZNF513, ZNF580, ZNF594, ZNF695, ZNF710, ZNF711, ZNF714, ZNF740, ZNF775, ZNF783, ZNF792, ZNF799, ZNF80, ZNF862, ZNF92, ZSCAN18, ZSWIM8, ZWINT, ZXDA

Column: 12967_2021_2733_MOESM1_ESM.xlsx-Table_S5-Additional_file_1_Table_S5_The_overlapping_genes_between_significantly_correlated_genes_and_significantly_different_genes
Caption: We studied **1**  Additional file 1. Additional tables
Genes (946): ABCA7, ABCB10, ABCD1, ABHD8, ABI3, ABTB1, ACAP1, ACAP3, ACBD4, ACOT9, ACSM1, ACSM3, ACY3, ADAM15, ADAM28, ADAM8, ADCY1, ADCY7, AFF2, AGER, AGRN, AIG1, AK1, AKNA, ALDH7A1, ALG5, ANKMY1, ANKRD26, ANO9, ANP32E, ANXA8, AP1G2, AP3S1, APBA3, APOBEC3D, APOBEC3G, APOL2, APOL3, AQP4, ARAP1, ARF4, ARFGEF1, ARHGAP11A, ARHGAP27, ARHGAP30, ARHGAP4, ARHGAP9, ARHGEF1, ARL13B, ARL6IP1, ARRB1, ARRB2, ARRDC1, ARRDC2, ASS1, ASTN1, ATAD2, ATG16L2, ATG2A, ATP12A, ATP13A2, ATP6V1C2, AUTS2, AVEN, AXIN1, AZI2, B3GNT8, B4GALT2, BANP, BCAS2, BCKDK, BCL2A1, BCL3, BCL6, BEND6, BIN2, BLID, BLM, BRCA1, BRF1, BRIX1, BUB1, BZW1, C10orf105, C11orf21, C15orf62, C17orf58, C2CD2L, C4orf46, CALHM2, CALR, CALU, CAMTA2, CANX, CAPN10, CAPS, CARD14, CASKIN1, CBLN3, CBX3, CBX7, CCDC159, CCDC25, CCDC34, CCDC59, CCDC88B, CCDC88C, CCM2, CCNB1, CCT2, CD300A, CD300LF, CD37, CD7, CD74, CD79B, CD84, CDC42SE1, CDC7, CDH24, CDON, CEACAM21, CENPE, CENPF, CENPH, CENPI, CENPK, CENPL, CENPQ, CEP76, CEP78, CERCAM, CETN2, CETN3, CHAC2, CHAT, CHD3, CHD7, CHKB, CHRM5, CHRNA6, CHRNB1, CHST7, CIC, CIITA, CIRBP, CKAP2, CKLF, CLCN6, CLCN7, CLDN12, CLDND2, CLK2, CLN3, CMTM2, CMTM4, COCH, COL27A1, COPS2, CORO1A, CORO7, COX7A2L, CPA3, CRLS1, CRTC2, CSAD, CSF2RB, CSK, CSNK1G2, CSPP1, CTDSP2, CTH, CTSD, CYB561, CYB5R3, CYBA, CYCS, CYTH1, CYTH4, CYTIP, D2HGDH, DARS1, DBF4, DCBLD2, DCLK2, DDX21, DEF6, DEF8, DENND10, DENND1C, DENND2B, DENND2D, DENND4B, DEPDC4, DEXI, DGKA, DHFR, DHRS11, DHX34, DHX58, DIXDC1, DNAJC25, DNAL1, DNASE1L1, DOC2B, DOK3, DPEP2, DPY19L1, DSCC1, DYNC2LI1, E2F4, EBF3, ECM2, ECT2, ECT2L, EEF1E1, EFCAB10, EFHD2, EHBP1L1, EHD1, EIF2S2, EIF3A, EIF3J, EIF4E, EIF5B, ELF2, ELF4, ELK3, ELL3, ELMO3, EME2, EML3, ENG, ENGASE, ERGIC2, ERMN, ESF1, ETF1, EZH1, F12, F2, F3, FAIM, FAM110A, FAM133B, FAM168A, FAM53B, FAM78A, FAM89B, FBLN1, FBXL15, FBXO5, FBXW4, FCHO1, FCN1, FERMT3, FES, FGD3, FGF13, FGR, FLCN, FLII, FLNA, FLOT1, FLYWCH1, FMNL1, FNDC3B, FRMD8, FRS3, FSD1L, FTH1, G6PD, GABRE, GALNT1, GAR1, GASK1A, GBA2, GBP3, GCHFR, GDI1, GDPD3, GEN1, GFPT1, GFRA3, GGA1, GGT6, GIMAP6, GJC1, GKAP1, GLMN, GLT8D1, GMCL1, GMIP, GOLM1, GPR132, GPR153, GPR35, GPSM3, GPT2, GPX1, GRAP, GRB10, GRINA, GRK6, GRTP1, GSDMD, GSG1, GTPBP2, GUK1, GYG2, H2AZ2, H2BC12, H3-4, HAUS1, HAUS3, HAUS6, HAVCR1, HAVCR2, HCK, HCLS1, HCST, HDAC10, HDAC7, HECTD3, HES3, HEXD, HGF, HGS, HLA-DMA, HLA-DPA1, HLA-DPB1, HLA-E, HLA-F, HLX, HMGB3, HMGN5, HMMR, HORMAD2, HPCAL1, HPRT1, HPS1, HSD17B11, HSD17B12, HSD17B6, HSP90AA1, HSP90B1, HSPA13, HSPA4L, HSPD1, HYLS1, HYOU1, ICA1L, ICAM3, IER3, IER3IP1, IFFO1, IFITM2, IFT52, IFT56, IFT81, IGDCC4, IKBIP, IKBKG, IL12RB1, IL15, IL15RA, IL16, IL18BP, ILK, INO80E, INPP5K, INPPL1, INSR, IQCK, IQSEC1, IRF1, IRF3, IRF5, IRF9, IRX3, IRX5, ITGAL, ITGAX, ITGB1BP1, ITGB2, ITGB6, ITGB7, ITPKB, JUNB, KCNAB2, KCNH3, KCNJ11, KCNMB1, KCNQ1, KCTD3, KDELR3, KDM6B, KDSR, KIAA0040, KIAA0513, KIF11, KIF14, KIF15, KIF20A, KIF21B, KIRREL3, KLF13, KRT17, LARP1B, LAT2, LCAT, LFNG, LGALS9, LGR4, LILRB2, LIMD2, LIMK1, LIMK2, LMAN1, LMF2, LMO2, LMTK1, LNX1, LOXL4, LPAR2, LPXN, LRCH4, LRP10, LRRC19, LRRC25, LRRC59, LRRC61, LSM5, LSP1, LST1, LTB, LTB4R, LTB4R2, LTV1, LYN, LYPLA2, LZTR1, MAD2L1, MADD, MAGOHB, MAK16, MANF, MAP1B, MAP1S, MAP2K3, MAP3K1, MAP3K11, MAP3K14, MAP3K3, MAP4K1, MAP4K2, MAP6D1, MAP7D1, MAPK3, MAPK8IP3, MAS1, MAST3, MATCAP2, MBD6, MCOLN1, MED15, MED22, MEF2B, METAP2, METTL2A, MFNG, MGRN1, MICAL1, MIER1, MINK1, MISO1, MKNK2, MMP2, MNAT1, MNS1, MOB2, MORF4L2, MRGPRF, MRPL1, MRPL47, MRPS35, MSL3, MTBP, MTCH1, MTDH, MTHFD2, MTRES1, MTUS2, MUTYH, MVP, MXRA7, MYB, MYD88, MYL5, MYO1F, MYO1G, MYO9B, N4BP2L1, NAA10, NAA15, NACA2, NADK, NAGK, NANOS1, NBEAL2, NCAPG, NCF4, NCOR2, NCR3, NDC80, NDFIP2, NDST3, NDUFA5, NDUFB6, NDUFS4, NDUFS8, NEK6, NEK8, NFKB2, NFKBIE, NFYB, NHERF1, NINJ1, NIT1, NKIRAS1, NKX3-1, NLRP1, NOP58, NOTCH1, NOXA1, NPEPL1, NPM1, NPRL2, NR2E3, NUAK2, NUCB2, NUCKS1, NUDT10, NUF2, NUP210, NUP54, OAS1, OAS2, OAS3, ODAD4, OGDHL, OGFR, OLA1, OPRL1, OSTC, OTUD5, P4HB, PACS1, PACS2, PACSIN3, PAFAH1B2, PAK1IP1, PAOX, PAPLN, PARD6G, PARP10, PARP9, PARVB, PARVG, PBK, PCGF6, PCYOX1, PDE4DIP, PDGFA, PDIA3, PDIA4, PDIA5, PDIA6, PDLIM2, PDLIM7, PECAM1, PEX16, PFKL, PGAP6, PGBD5, PGS1, PHF13, PHYH, PIGK, PIGX, PIK3CB, PIK3CD, PIK3IP1, PIK3R5, PIP5K1C, PISD, PITPNM1, PKN1, PLAAT4, PLAAT5, PLCB2, PLEKHM2, PLEKHO1, PLK4, PLXNB2, PMP22, PNCK, PNKD, PNO1, PNPLA6, POGLUT3, POLD4, PPCDC, PPM1F, PPM1M, PPP1R12C, PPP2R5B, PRAM1, PREX1, PRICKLE3, PRIM2, PRKRA, PROM1, PRPS2, PRRG1, PRRT4, PRSS12, PRSS36, PSD4, PSMA2, PSMB10, PSMB9, PSMD12, PTGER2, PTGER4, PTGES3, PTGR1, PTK2B, PTP4A3, PTPN6, PTPRC, PTPRG, PTTG1IP, PURG, PWWP2B, PXN, RAB23, RAB24, RAB37, RAB5B, RAC2, RACGAP1, RAD21, RAD51C, RALGPS2, RAPGEF1, RARG, RASA3, RASAL2, RASAL3, RASGRF1, RASGRP2, RASGRP4, RASL12, RASSF5, RBCK1, RBM27, RCN1, RCN2, RCSD1, RDH10, RELT, RENBP, RERE, RGL2, RGN, RGS14, RGS19, RGS2, RGS9BP, RHBDF2, RHOF, RHOG, RHOT2, RIN3, RIPK3, RLIG1, RMND1, RNASEH2B, RND2, RNF122, RNF126, RNF138, RNF166, RNF19B, RNF31, RNPEPL1, RPF2, RPGR, RPL7, RSL24D1, RSRC2, RTP4, SACK1G, SAMD11, SARNP, SASH3, SASS6, SBNO2, SCAMP2, SCYL1, SDR39U1, SEC14L1, SEC61G, SEC62, SEH1L, SELPLG, SEMA3G, SEPTIN1, SEPTIN8, SEPTIN9, SERBP1, SERPINB6, SERPINE1, SFI1, SGSH, SGSM3, SH2D3A, SH2D3C, SH3BGRL3, SH3BP1, SH3BP2, SH3D19, SH3GLB2, SH3TC1, SHFL, SHISA5, SHKBP1, SIGIRR, SIGLEC10, SIN3B, SIPA1, SIRT1, SKA1, SKA3, SLC10A3, SLC12A4, SLC12A7, SLC16A1, SLC16A3, SLC16A5, SLC24A3, SLC25A22, SLC25A28, SLC25A45, SLC26A11, SLC26A2, SLC28A3, SLC29A4, SLC2A6, SLC30A3, SLC37A1, SLC39A11, SLC39A8, SLC3A1, SLC4A8, SLC66A2, SLC6A16, SLC6A6, SMARCA1, SMC2, SMC5, SMS, SMYD1, SNAPC1, SNRPD1, SNRPE, SP110, SPATA7, SPATC1, SPCS2, SPI1, SPIN4, SPRY2, SPTY2D1, SRC, SREBF1, SRP19, SRPRB, SSBP4, SSR1, SSR3, SSTR2, SSX2IP, ST6GALNAC6, STAR, STAT2, STAT6, STIL, STK10, STK11, STK40, STMN1, STRN3, STT3A, STX10, STX16, STX3, STX4, STXBP1, SUB1, SUFU, SUMO2, SUZ12, TAF1B, TAFA5, TAP2, TAPBPL, TASP1, TBC1D10A, TBC1D10C, TBCA, TBX1, TCEAL3, TCFL5, TCIRG1, TCTA, TECPR1, TEKT2, TEKTIP1, TELO2, TEP1, TFB2M, TFE3, TFEB, TFF2, TGFB1, THUMPD1, TICAM1, TIMM17A, TIPE3, TLE3, TLN1, TMC6, TMC8, TMED2, TMED7, TMEM126A, TMEM175, TMEM52, TMEM68, TMEM87A, TMEM91, TMX4, TNFAIP2, TNFRSF11B, TNFRSF8, TNIP1, TNK2, TNNI2, TNNT3, TOMM40L, TOP2A, TPRKB, TRABD, TRADD, TRAF1, TRAF3IP3, TRAM1, TRIM21, TRIM36, TRIM8, TRMT2A, TSPAN32, TSPAN4, TTC22, TTK, TTLL3, TTYH3, TUBGCP2, TWF2, TWIST1, TXNDC9, TYK2, UAP1, UBA7, UBE2L6, UBE2Q2, UBE2V2, UBXN11, UBXN8, UCP2, UGDH, UGP2, UGT3A2, ULK2, ULK3, UNC119, UNC13D, UNKL, UPF3B, USF1, USF2, USP1, USP16, UTP18, VAV1, VBP1, VCF2, VCL, VDAC3, VRK1, WAS, WBP2, WDR12, WDR45, WDR91, WWC2, XPOT, YIPF5, YJU2B, YPEL3, ZBP1, ZBTB10, ZBTB34, ZBTB7C, ZCCHC10, ZCCHC14, ZDHHC14, ZDHHC18, ZDHHC7, ZFYVE19, ZGLP1, ZGPAT, ZMIZ1, ZNF20, ZNF213, ZNF22, ZNF385A, ZNF467, ZNF473, ZNF513, ZNF710, ZNF711, ZNF862, ZNF92
